Paper: PMC8269195
Gene lists read by software from the paper's tables and supplementary files (Rummagene). Names were converted to human gene symbols, whatever the organism studied; row order is not kept.

Column: ijms-22-06771.nxml--Marker
Caption: positive. The usually negatively reacting markers are carbonic anhydrase VI, LPLUNC1, SPLUNC1, and SPLUNC2. **Table 5**  Pleomorphic adenoma result analysisAmylaseCalponinKITCarbonic anhydrate VICD9DOG1SPLUNC1SPLUNC2LPLUNC1GFAPNM23P63Mcl-2S100SMAMYBPLAG1
Genes (11): ANO1, BPIFA1, BPIFA2, BPIFB1, CD9, GFAP, KIT, MYB, NME1, PLAG1, SMN1
